Paper: PMC9712653
Gene lists read by software from the paper's tables and supplementary files (Rummagene). Names were converted to human gene symbols, whatever the organism studied; row order is not kept.

Column: 41598_2022_24945_MOESM1_ESM.docx-1-Antibody
Caption: percentage of cells showing colocalization of both markers was low (Fig. 2C), (Supplementary Fig. **1**)  Supplementary Information 1
Genes (5): CDH1, MCAM, PECAM1, PODXL, WT1
